Paper: PMC11872770
Gene lists read by software from the paper's tables and supplementary files (Rummagene). Names were converted to human gene symbols, whatever the organism studied; row order is not kept.

Column: 12011_2024_Article_4274.nxml-Table_1-Gene
Genes (9): CDH1, COL1A1, GAPDH, ITGA5, ITGB1, LAMA5, SNAI1, VIM, ZEB1
